Paper: PMC9889089
Source: Rummagene, which extracts columns of genes from supplementary tables. Genes are given as human symbols even where the study used another organism, and not in the table's order.

Column: elife-80135-supp1.xlsx-Table_1_C_GO-Analysis-Gene
Caption: genes whose downregulation had resulted in reduced DPP4 surface release (Figure 1D and E, **Supplementary file 1A and B**)  Raw screen sequencing data and GO analyses
Genes (79): AIFM2, ALDH2, ANO8, APBB3, APOBEC1, ARHGAP33, ARPC4-TTLL3, ATAD5, C2CD3, CALM2, CCDC61, CFAP73, CHST4, COL5A1, CTCFL, DCDC2B, DNAAF2, DYM, ERF, ERICH5, ETV7, FAM76B, FBXL15, FGF11, FREM3, GALNT2, GOLGA8O, H2AJ, H3-3A, HOXA4, ITGA5, KCNK9, KDELR2, KPNA6, KRTAP3-3, KRTAP4-6, LDHA, LHX4, MARCKSL1, MFRP, MPZ, MTMR2, MYOG, NDUFAF3, NFE2L3, NKX2-2, NR1D1, NUCLEOLIN, OTUB2, PIP5K1C, PRDX5, PTPRC, RANBP3L, REV1, RPL30, RPLP2, RRN3, RTN2, SFR1, SFSWAP, SH3BGR, SNAP29, SNRPE, STIMATE, SYS1, TAS2R30, TBR1, TEAD1, TM9SF4, TMEM106B, TMEM128, TMF1, TRPV2, UNC45A, VPS26C, ZNF469, ZNF544, ZNF676, ZNF680
